Paper: PMC11919750
Gene lists read by software from the paper's tables and supplementary files (Rummagene). Names were converted to human gene symbols, whatever the organism studied; row order is not kept.

Column: 41380_2024_2761_MOESM3_ESM.xlsx-Sheet1-Nearest_Ensembl
Genes (159): ACSL3, ADAMTS1, ADAMTS3, ADAMTS9, ALG10, ALG10B, ANKLE2, ARHGAP12, ARHGEF18, ATP11C, ATP4A, ATXN2L, BACH2, CACNA1C, CARTPT, CBLL1, CCNG2, CDC27, CDH8, CHD7, CNFN, CRB1, CSNK1G3, CTTN, CUL2, CWH43, CYLD, DCC, DGCR6, DLG2, DNAJC1, DPYSL5, EEFSEC, EFHC2, EHBP1, EYA4, FAM184A, FANK1, FGL1, FHIT, FRG1, FRG2, FZD2, GALC, GCA, GCNT1, GDF6, GLDC, GMPR, HDAC9, HELB, HFM1, HMGN1, HMX1, IRS4, ITPR1, JUN, KAT6B, KCNJ3, KDM6A, KIF13A, KMT2C, KPNA2, LCOR, LMO3, LOXHD1, LRFN5, LRRK1, LTV1, LUZP2, MAGEB10, MEF2A, MKI67, MRPS33, MTIF3, MTMR12, MUC12, MYO1D, NAA11, NAP1L3, NBPF1, NGB, NPHP4, NRK, OR2T1, OR51L1, PARD3, PARN, PASD1, PCBD2, PDE4DIP, PDIK1L, PHACTR3, PHKB, PID1, PLCH1, PMF1, PPEF2, PPP1R15B, PRIM2, PSMD14, PTPRN2, QKI, RAE1, RFC3, RFK, RHCE, RIC1, RNF114, RNF208, RNF38, RPA3, RPRM, RTF1, RTL4, SCML1, SEMA3D, SENP5, SETD3, SKIDA1, SLC10A7, SLC35G1, SLC41A2, SLCO1B3, SLCO1C1, SLCO5A1, SMIM14, SNX16, SPRY3, SQOR, STXBP4, SUZ12, SYPL1, TACR3, TBL1XR1, TBX22, TENM2, TMEM130, TMEM167B, TMEM216, TMEM40, TMEM65, TRIM71, UBE2E2, UGT2B4, UNC45B, VAV3, WEE1, XYLT1, YWHAE, ZC3H12C, ZIC3, ZNF254, ZNF281, ZNF708, ZNF716, ZNF787, ZNF92, ZNF99

Column: 41380_2024_2761_MOESM3_ESM.xlsx-Sheet1-Gene_Name
Genes (172): ACSL3, ADAMTS1, ADAMTS3, ADAMTS9, ALG10, ALG10B, ANKLE2, ANKRD30BL, ARHGAP12, ARHGEF18, ATP11C, ATP4A, ATXN2L, BACH2, BAGE, BAGE5, CACNA1C, CARTPT, CBLL1, CCNG2, CDC27, CDH8, CHD7, CNFN, CRB1, CSNK1G3, CTTN, CUL2, CWH43, CYLD, DCC, DGCR6, DLG2, DNAJC1, DPYSL5, EEFSEC, EFHC2, EHBP1, EYA4, FAM184A, FANK1, FGL1, FHIT, FRG1, FRG2, FRG2C, FZD2, GALC, GCA, GCNT1, GDF6, GLDC, GMPR, HDAC9, HELB, HFM1, HMGN1, HMX1, IRS4, ITPR1, JUN, KAT6B, KCNJ3, KDM6A, KIF13A, KIR2DL2, KMT2C, KPNA2, LCOR, LMO3, LOXHD1, LRFN5, LRRK1, LTV1, LUZP2, MAGEB10, MEF2A, MKI67, MRPS33, MTIF3, MTMR12, MUC12, MYO1D, NAA11, NAP1L3, NBPF1, NBPF10, NGB, NPHP4, NRK, OR2T1, OR51L1, PARD3, PARN, PASD1, PCBD2, PDE4DIP, PDIK1L, PHACTR3, PHKB, PID1, PLCH1, PMF1, PPEF2, PPP1R15B, PRIM2, PSMD14, PTPRN2, QKI, RAE1, RFC3, RFK, RHCE, RIC1, RNF114, RNF208, RNF38, RPA3, RPRM, RTF1, RTL4, SCML1, SCRT1, SEC22B, SEMA3D, SENP5, SETD3, SKIDA1, SLC10A7, SLC35G1, SLC41A2, SLCO1B3, SLCO1C1, SLCO5A1, SMIM14, SNX16, SPRY3, SQOR, SRD5A2, STXBP4, SUZ12, SYPL1, TACR3, TBL1XR1, TBX22, TENM2, TMEM130, TMEM167B, TMEM216, TMEM40, TMEM65, TRIM71, UBE2E2, UGT2B4, UNC45B, VAV3, WEE1, XYLT1, YWHAE, ZC3H12C, ZIC3, ZNF254, ZNF281, ZNF595, ZNF708, ZNF716, ZNF718, ZNF726, ZNF761, ZNF787, ZNF92, ZNF99

Column: 41380_2024_2761_MOESM5_ESM.xlsx-GABAergic_Neurons-gene
Genes (17): ARX, BCL11A, BCL11B, C11orf96, DLX5, FOXP1, MEF2C, MEIS2, NPY, PLS3, PNRC1, RXRG, SIX3, SST, TCF4, TMEM123, ZEB2

Column: 41380_2024_2761_MOESM5_ESM.xlsx-GABAergic_Neurons-gene_1
Genes (18): ARF4, CDH8, CEBPZOS, CHCHD2, CRABP1, FIGN, IRX2, IRX5, LHX1, NEFL, NOVA1, NR2F1, NR2F2, NRN1, PCDH17, PCDH9, PTN, SHOX2

Column: 41380_2024_2761_MOESM5_ESM.xlsx-Glutamatergic_Neurons-gene
Genes (14): DLX5, ERBB4, FLRT2, FOXP1, MAGI2, MICAL3, MYT1L, PRKCA, RBFOX1, SIX3, SLC8A1, SYT14, XPR1, ZNF608

Column: 41380_2024_2761_MOESM5_ESM.xlsx-Glutamatergic_Neurons-gene_1
Genes (17): ARF4, CALR, CEBPZOS, CHCHD2, DICER1, GOLGA4, HSPA4L, MKLN1, NOVA1, NR2F1, PDCD2, PRKACB, PTAR1, RIC3, SEC23IP, SEC31A, THSD7A

Column: 41380_2024_2761_MOESM5_ESM.xlsx-Intermediate_Progenitors-gene
Genes (18): ANKRD36C, ARX, BTG1, CCDC88A, CD9, DCX, DLX5, NFIA, NNAT, NRXN1, PEG10, PNRC1, SCRG1, STMN2, SUB1, TXN, WSB1, ZEB2

Column: 41380_2024_2761_MOESM5_ESM.xlsx-Intermediate_Progenitors-gene_1
Genes (19): CCND1, CEBPZOS, CHCHD2, CKB, FABP7, FAM181B, H1-5, H2AC16, HES4, HSPA5, ID3, ID4, LIX1, METRN, PTN, SLC1A3, SMS, TTYH1, VIM

Column: 41380_2024_2761_MOESM5_ESM.xlsx-Ventral_Progenitors-gene
Genes (13): BNIP3, DLX1, DLX2, DST, ENO2, HES6, HILPDA, MAP1LC3B, MT3, NPY, NRXN1, SHTN1, WSB1

Column: 41380_2024_2761_MOESM5_ESM.xlsx-Ventral_Progenitors-gene_1
Genes (20): APOE, COL1A1, COL1A2, COL3A1, COL6A2, COL6A3, DCN, ID3, LGALS1, LUM, MFAP4, MGP, OGN, PLAC9, POSTN, PRRX1, PTN, S100A11, SPARCL1, VCAN
